Paper: PMC8155085
Source: Rummagene, which extracts columns of genes from supplementary tables. Genes are given as human symbols even where the study used another organism, and not in the table's order.

Column: 41598_2021_Article_90548.nxml--GeneName
Caption: the transcriptomic level, a total of 31 differentially expressed circRNAs were detected, among which 1**2**  Top ten down-methylated peaks of differentially m6A methylated sites in the infected groupPPARGCDH18CD200R1PTPRFARPP19IL15ENSGALG00000029896ENSGALG00000034760SLC1A7–
Genes (7): PPARG, ARPP19, SLC1A7, CDH18, CD200R1, PTPRF, IL15
